Gene lists read by software from the paper's tables and supplementary files (Rummagene). Names were converted to human gene symbols, whatever the organism studied; row order is not kept.

Genes (9): SOX2 NANOG ABCG2 CD24 CD44 BMI1 POU5F1 ACTB PROM1
Column: pone.0065750.pdf-0-Gene

Paper: PMC3679141
